Paper: PMC9033586 (part 6 of 6)
Source: Rummagene, which extracts columns of genes from supplementary tables. Genes are given as human symbols even where the study used another organism, and not in the table's order.

Column: 41556_2022_866_MOESM4_ESM.xlsx-16-Unnamed_22
Caption: from nine patients with a neoplasm and nodal FL samples from ten patients (Fig. **1**)  Supplementary Tables 1–23
Genes (74): A2M ACKR4 ALDH3A2 APOL3 BAMBI BTN3A2 CD74 CDH13 CEP68 CLEC14A CREBRF CSRP2 DDX17 EFNB2 ENTREP1 FAM171B FMOD FN1 FOXC2 FOXP1 GBP4 GDF10 GIMAP1 GIMAP4 H4C3 HLA-A HLA-B HLA-C HLA-DPB1 HLA-DQB1 HLA-DRA HLA-E HLA-F ID2 ITGB4 KDR KLF13 LAMA4 LAPTM5 LFNG LYL1 MAP3K1 MARCKS MEIS2 MVB12A MYLIP NHERF2 NR2F2 PIK3IP1 PLAAT4 PLVAP PLXND1 PRKAG2 PSMB9 RASSF9 RNF213 RSRP1 SCARA3 SH3BP5 SLFN5 SMAD1 SNCAIP SPARC SPARCL1 STAT1 SULF2 TGFBR2 THSD1 TNFSF10 TXNRD2 UNC5B YPEL3 ZFP36L1 ZNF521

Column: 41556_2022_866_MOESM4_ESM.xlsx-16-Unnamed_29
Caption: from nine patients with a neoplasm and nodal FL samples from ten patients (Fig. **1**)  Supplementary Tables 1–23
Genes (149): ADD1 ADM ANGPT2 APLP2 APOD APOL3 ARHGAP18 ARID1B ARL6IP1 BTG1 BTN3A2 C17orf67 CCDC102B CCDC88A CD74 CHD3 CLEC14A CLEC2B CMBL CNTRL COL4A1 COL4A2 COL5A2 CSGALNACT1 CTBP2 CTDSPL CTSB CTSH CYTL1 DDX17 DEPP1 DOC2B DOCK5 DUSP6 EFNA5 EFNB2 EGLN3 ENG ENTREP1 EPB41 ERICH1 FAM174B FILIP1 FKBP1A FN1 GAB1 GBP4 GCC2 GDF10 GFUS GIMAP1 GIMAP4 GIMAP8 GRAP H2AC6 HHEX HLA-A HLA-B HLA-C HLA-DQB1 HLA-DRA HLA-F HTRA1 ID2 ITGA1 ITIH5 ITPRID2 JAK1 JUP KBTBD11 KDR KLHL3 LAMA4 LAMB1 LIMS1 LOX LXN MAN1A1 MARCKS MEOX2 MGMT MIS18BP1 MMP2 MTSS1 MYCBP2 MYH10 MYO6 NIBAN1 NINL NKTR NR2F2 PARP14 PCLO PCMTD1 PHACTR2 PIEZO2 PIK3IP1 PNISR PNRC1 PROX1 PRR5L PRXL2A PSMB8 PSMB9 RAB11FIP1 RAB3IL1 RASGRP3 RCSD1 RELN RESF1 RFC1 RNF213 RPGR RUFY3 SERPING1 SGIP1 SH3BP5 SLC38A1 SLC40A1 SLC43A2 SLFN5 SMAD1 SOX4 SPARC SPARCL1 SPRY1 STAB1 STAB2 STAT1 SULF2 TCF4 TIPE1 TJP1 TM4SF18 TMEM140 TMEM204 TNFRSF4 TP53I3 TSC22D1 TSPAN7 UACA UBD USP31 WASHC4 WFS1 XRRA1 ZFP36L1 ZNF518A ZNF521

Column: 41556_2022_866_MOESM4_ESM.xlsx-16-Unnamed_36
Caption: from nine patients with a neoplasm and nodal FL samples from ten patients (Fig. **1**)  Supplementary Tables 1–23
Genes (10): A2M BTN3A2 CD34 CD74 HIP1 HLA-A HLA-B HLA-C HLA-DRB1 TSPAN7

Column: 41556_2022_866_MOESM4_ESM.xlsx-16-Unnamed_43
Caption: from nine patients with a neoplasm and nodal FL samples from ten patients (Fig. **1**)  Supplementary Tables 1–23
Genes (32): ADGRL4 ADM ARID1B BTN3A2 BTN3A3 CERT1 CREBRF DEPP1 EPB41 FAXDC2 FOXC2 HGF HLA-C IGF1 KDR NAV1 NAV2 NUDT9 PIK3IP1 PROX1 RASGRP3 RASSF4 RB1CC1 SMAD1 SMARCA2 SPTBN1 SWAP70 TMTC1 TSPAN7 UACA WASHC2A ZNF33B

Column: 41556_2022_866_MOESM4_ESM.xlsx-17-Unnamed_1
Caption: from nine patients with a neoplasm and nodal FL samples from ten patients (Fig. **1**)  Supplementary Tables 1–23
Genes (119): ACE ADAMTS5 AHNAK AHNAK2 AKAP12 AKR1C2 ALPL ANGPTL2 ARHGEF10 ARL4C ASPN BASP1 BMP1 BMP7 BTN3A2 C1R C1S C3 CAPZB CAV1 CAVIN1 CBR3 CCL26 CCND1 CD151 CD44 CD70 CD74 CFB CITED2 CLU CNN2 COL12A1 COL6A1 CTSB CXCL12 CXCL14 DEPP1 DPYSL2 DST ECM2 EEA1 EMILIN2 FAM20A FLNA GALNT15 GPRC5B GPX4 HCFC1R1 HDLBP HEG1 HLA-B HLA-DRB1 HTRA1 HTRA3 IFIT2 ISLR KCNAB1 KIFAP3 KNOP1 LGALS1 LGR4 LIMCH1 LOXL1 LTBP2 LXN MAF MBP MGLL MMP2 MMP23B MOXD1 MRC2 NBL1 NCOR2 NMT1 NR1D2 ODF2L OLFML2A OPTN P4HB PARP14 PCSK6 PDE4DIP PDLIM2 PKM PLA2G2A PLAAT4 PLXDC2 PPP1R14B PSME2 PTGIS PTPRA RARRES1 RBM43 RNF213 S100A16 S100A4 S100A6 SSC5D STAT1 SULF1 TCF7L2 THBS2 TMOD3 TMSB4X TNFSF10 TPM4 TPPP3 TRIO TUBB TYMP UTRN VAMP5 VCAN WNT2 ZEB1 ZFHX4 ZMAT3

Column: 41556_2022_866_MOESM4_ESM.xlsx-17-Unnamed_8
Caption: from nine patients with a neoplasm and nodal FL samples from ten patients (Fig. **1**)  Supplementary Tables 1–23
Genes (179): ABCA6 ABHD2 ADAM12 ADAMTS2 ADAMTS5 AHNAK2 ARL4C ASPN ATF5 ATOX1 ATP5F1E BASP1 BBLN BGN BIRC3 BTN3A2 C12orf75 C1QTNF3 C1S C2 C3 CALR CALU CAPG CAPZB CCND1 CD151 CD44 CDH11 CILP CLSTN3 CNN2 COL12A1 COL4A4 COL5A1 COL5A2 COL6A1 COL6A2 COL8A1 COMP CTSB CTSH CTSK CTSS CTSZ CXCL14 DKK2 DPP4 DPYSL3 DRAM1 DST ECM1 EGLN3 EMILIN1 EMILIN2 ENAH ENO1 EPSTI1 F2R FAM107B FAM20A FAP FBN1 FDCSP FLNA FNDC1 FOXP1 FRMD6 FSTL1 GALNT1 GALNT15 GAPDH GNPTAB GPX4 HAPLN3 HCFC1R1 HDLBP HEG1 HLA-A HSD3B7 HTRA1 HTRA3 IFI27L2 IL32 INHBA ISLR ITGAV ITGB5 KIAA1217 LAP3 LGALS1 LGI2 LIMCH1 LMCD1 LOXL1 LRP1 LTBP1 LTBP2 LUM LXN MARCKS MDK MMP2 MRC2 MXRA5 MXRA8 MYH9 NCOR2 NOVA1 NR1D2 NTM OPTN OSR2 P4HB PARP14 PDGFD PDPN PHPT1 PIEZO2 PKM PLA2G2A PLAAT4 PLIN3 PLXDC2 PLXNC1 PMEPA1 POLR2L POSTN PPA1 PPIB PPP1R14B PRG4 PRSS23 PSMB9 PSME2 PTGIS PTHLH PTTG1IP RAB13 RARRES1 RARRES2 RBP5 RCN3 RNF213 RUNX1 S100A13 S100A16 SDK1 SEC31A SELENOM SEMA3C SEMA5A SERPING1 SERPINH1 SH3BGRL3 SLFN5 SOX4 STAT1 STAT2 STK17A SULF1 SULF2 TAPBP TGFBI THBS2 TIMP1 TMEM119 TMOD3 TMSB10 TMSB4X TNFSF10 TNFSF13B TPM4 TWIST1 TYMP VCAM1 VCAN WNT2 ZMAT3

Column: 41556_2022_866_MOESM4_ESM.xlsx-17-Unnamed_15
Caption: from nine patients with a neoplasm and nodal FL samples from ten patients (Fig. **1**)  Supplementary Tables 1–23
Genes (200): ABCA1 ABHD2 ADAMTS5 ADH1C AGTRAP AHNAK2 AMOTL2 ARHGAP29 ARL4C ARPC1B ASPN ATF3 ATF5 ATOX1 ATP5F1E BASP1 BAX BBLN BIRC3 BMP7 BTN3A2 C12orf75 C1QTNF3 C2 C3 CALR CAPG CAPZB CBR3 CCL26 CCND1 CD151 CD44 CDH11 CELF2 CITED2 CLDN11 CLEC2B CLU CNN2 COL14A1 COL4A4 COL5A2 COL6A1 COL6A3 COL8A1 CREBRF CSF1 CTSA CTSB CTSH CTSK CTSS DBP DDX3Y DKK2 DPP4 DPYSL3 DRAM1 DST ECM1 EGLN3 ELOB EMILIN2 ENAH F2R FAM114A1 FAM20A FDCSP FNDC1 FOXP1 FRMD6 FSTL1 FTH1 GALNT1 GALNT15 GAPDH GAS7 GPX4 GUK1 GYPC HCFC1R1 HEG1 HES1 HLA-A HLA-F HMCN1 HSD3B7 HSP90AA1 HSPA1A HSPA1B HSPB1 HTRA1 HTRA3 ID1 IER3 IFI27L2 IL32 INHBA ISLR ITGB5 ITGBL1 KIAA1217 LAP3 LEPR LIMCH1 LMCD1 LMO4 LOXL1 LRRN4CL LTBP2 LXN MARCKS MDK MICOS10 MMP2 MMP23B MXRA5 MXRA8 MYL9 MYLIP NCOR2 NFKBIZ NICOL1 NOVA1 NR1D2 NTM OPTN OSBPL8 OSR2 P4HB PDE4DIP PDGFD PDLIM2 PDLIM3 PDPN PHPT1 PI16 PIEZO2 PIK3IP1 PKM PLA2G2A PLAAT4 PLIN3 PMEPA1 POLR2L POSTN PPP1R14B PRG4 PRSS23 PSMB9 PSME2 PTGIS PTHLH PTTG1IP PYCARD RAB13 RALBP1 RARRES1 RBP5 RGS16 RNF19B RNF213 RRAD S100A13 S100A16 SCARA5 SELENOM SEMA3C SERPING1 SERPINH1 SLFN5 SOX4 STAT1 STING1 STK17A SULF1 SULF2 TCF7L2 TES TGFBI THBS2 TIMP1 TMEM119 TMOD3 TNFAIP3 TNFSF10 TNXB TPM1 TPM4 TUBB TYMP VAT1 VCAN WNT2 ZEB1 ZFHX4 ZMAT3 ZNF503 ZNHIT1

Column: 41556_2022_866_MOESM4_ESM.xlsx-17-Unnamed_22
Caption: from nine patients with a neoplasm and nodal FL samples from ten patients (Fig. **1**)  Supplementary Tables 1–23
Genes (200): ADAM12 ADRA2A AGTRAP ALKBH7 AMOTL2 ANKRD29 ANXA11 ANXA2 ANXA4 ARHGAP29 ARL4C ARPC1B ASPN ATF3 ATF5 ATOX1 BAD BASP1 BAX BBLN BIRC3 BRI3 BTN3A2 C12orf75 C19orf53 C1QTNF4 C1S C2 C3 CAPZB CARHSP1 CBR3 CBX6 CCL19 CCND1 CD151 CD82 CD99 CDH11 CDKN1B CHMP1B CILK1 CISD1 CLMP CLSTN3 CLU CNN2 COL14A1 COL4A4 COL6A3 CPXM2 CTHRC1 CTSB CTSS CTSZ DDX3Y DHRS3 DPYSL3 DST EGLN3 ELOB ERP29 FAM20A FAP FBN1 FDCSP FLRT2 FNDC1 FOXP1 FRMD6 GAPDH GAS7 GBP4 GNAI2 GOLGB1 GPX4 GYPC H4C3 HAPLN3 HCFC1R1 HEG1 HLA-A HLA-DPB1 HLA-DRA HLA-F HMCN1 HSP90AA1 HSPA1A HSPA1B HSPB1 HTRA1 HTRA3 ID1 IER2 IER3 IFI27L2 IFIT3 IL32 IL34 ISLR ITGAV KIAA0930 KIAA1217 KIFAP3 LAP3 LEPR LMCD1 LMO4 LOXL1 LSAMP LSP1 LTBP2 LXN LY96 MAP1A MBP MDK MFAP2 MFGE8 MICOS10 MMP2 MMP23B MXRA5 MXRA8 NDUFA13 NFIX NPC2 NR1D2 NTM NUB1 OMD OPTN OSBPL8 OSR2 P4HB PARK7 PARP14 PCDH18 PDE4DIP PDPN PHPT1 PI16 PIK3IP1 PKM PLA2G2A PLAAT4 PLS3 PLXDC1 PLXNC1 PMEPA1 PPP1R12B PRSS23 PSMB8 PSMB9 PSME2 PTGIS PYCARD RAB13 RALBP1 RARRES1 RGS16 RNF213 S100A13 S100A16 SCARA5 SELENOM SEMA3C SEMA5A SERPING1 SH3BGRL3 SH3KBP1 SLCO3A1 SOD3 SOX4 STAT1 STING1 SULF1 SUPT4H1 SVIL TAPBP TAX1BP3 TCF7L2 TES TIMP1 TMEM119 TMOD3 TNFAIP3 TNFSF10 TNXB TPM1 TUBB TYMP VCAM1 VCAN XG ZEB1 ZFHX4 ZMAT3 ZNF503 ZNHIT1

Column: 41556_2022_866_MOESM4_ESM.xlsx-17-Unnamed_29
Caption: from nine patients with a neoplasm and nodal FL samples from ten patients (Fig. **1**)  Supplementary Tables 1–23
Genes (125): ABCA10 ABCA6 ABLIM1 ADM ANKRD29 ARHGAP29 ASPN BASP1 BTN3A2 C1R C1S C2 C3 CCL19 CCND1 CD99 CDH11 CISD1 CLSTN3 COL14A1 COL4A4 COL6A1 COL6A2 COL6A3 CPXM2 CREBRF CTHRC1 CTSB CTSH CTSK CTSS CXCL14 DPYSL3 DST ECM1 FAM20A FBLN2 FBN1 FDCSP FLNA FNDC1 FRMD6 GAPDH GAS7 GPX4 H6PD HLA-A HLA-DPB1 HLA-DRA HLA-DRB5 HMCN1 HSPA1A HSPA1B HTRA1 HTRA3 IFI27L2 IFIT2 IL32 ISLR ITGB5 ITGBL1 KIAA1217 LAMB2 LAP3 LEPR LMCD1 LOXL1 LRP1 LRRN4CL LTBP2 LXN MDK MMP2 MXRA5 MXRA8 OPTN OSBPL8 PARP14 PCDH18 PDE4DIP PDPN PI16 PIK3IP1 PKM PLA2G2A PLAAT4 PLXNC1 PMEPA1 PPA1 PRSS23 PSME2 PTGIS PTTG1IP PYCARD RAB13 RARRES1 RNF213 RSRP1 S100A13 SELENOM SEMA3C SEMA5A SERPING1 SH3BGRL3 SKAP2 SLCO3A1 SLFN5 SMOC2 SOX4 STAT1 SULF1 SVIL THBS2 THY1 TIMP1 TMEM119 TMSB10 TNFSF10 TNXB TYMP VCAM1 VCAN VIT XG ZFHX4

Column: 41556_2022_866_MOESM4_ESM.xlsx-17-Unnamed_36
Caption: from nine patients with a neoplasm and nodal FL samples from ten patients (Fig. **1**)  Supplementary Tables 1–23
Genes (91): ABCA1 ABCA10 ABCA6 ABCA8 ADD1 ADD3 AMOTL2 APOD APOL1 B2M BASP1 BHLHE41 BTN3A2 C1R C1S C3 CCN5 CD74 CD99 CDH11 CELF2 CHRDL1 CLSTN3 COL6A1 COL6A2 COL6A3 CREBRF CTSH CTSK CTSS DAB2 DCLK1 DDX17 DYNC1I2 F2R FBLN2 FBN1 FLRT2 FN1 FRMD6 HLA-A HLA-B HLA-DRB1 HSPG2 HTRA1 IFI27 IL32 IL34 KCTD12 LAMC1 LGALS3 LGALS3BP LMO4 LRP1 LSP1 MEOX2 MFAP5 MMP11 MMP2 MXRA5 NBL1 NMT1 OGN OLFML2A OMD PAPLN PCDH18 PER3 PHLDA3 PI16 PIK3IP1 PLAAT4 PLPP3 PODN PSAP RBP5 RFTN1 RNF213 RUNX1T1 SKAP2 SMOC2 SOX4 SRSF11 STAT2 SVEP1 TNFSF10 TNFSF13B TPM1 TRIM22 VCAM1 VCAN

Column: 41556_2022_866_MOESM4_ESM.xlsx-17-Unnamed_43
Caption: from nine patients with a neoplasm and nodal FL samples from ten patients (Fig. **1**)  Supplementary Tables 1–23
Genes (411): ABI2 ABTB1 ACHE ADA ADAP2 ADCY3 ADD1 ADGRA2 ADISSP AFAP1L2 AGAP1 AGRN ANK2 ANKRD10 ANKRD50 APLNR APOL1 APOL6 ARHGAP26 ARHGAP29 ARHGAP42 ARHGDIB ARHGEF12 ARHGEF17 ARHGEF40 ARL4A ARPC2 ARRDC4 ASAH1 ASAP1 ASPN ATOX1 ATP5F1E ATP5IF1 B3GNT2 BACE2 BAMBI BAX BAZ2A BBC3 BIRC3 BST2 BTN3A2 C1R C1S C2 CACNA1C CALR CALU CAMK2N1 CAPN1 CARHSP1 CAVIN1 CAVIN3 CBFA2T3 CBLN1 CCDC102B CCDC28B CCL26 CCN4 CCND1 CCND2 CD200 CD36 CD4 CD59 CD74 CDH11 CENPP CEP350 CFI CHD4 CHN1 CHST11 CHURC1 CLSTN3 COL18A1 COL1A1 COL1A2 COL3A1 COL4A1 COL4A2 COL5A2 COL5A3 COL6A1 COL6A2 COX4I2 COXFA4L2 CPE CREBRF CRYBG3 CSAG1 CST3 CTSK CTSS CTSZ CTTNBP2NL CXCL10 CXCL3 CXCL9 CYBA CYLD CYSLTR2 DCBLD2 DDR2 DERL1 DGKD DKK3 DLC1 DLX5 DPYSL2 DYNC1H1 DYNLT1 ECEL1 ECM1 EDNRA EFHD2 EGFL6 EGFLAM EHD2 EIF4G2 ENC1 ENO1 ENPEP EPAS1 ETS1 EVA1B EZR F2R FABP5 FAM162A FARP1 FAT1 FBXO32 FKBP11 FKBP1A FMOD FN1 FOXS1 FRMD3 FXYD6 GBP2 GBP4 GCC2 GJA4 GMFG GNAI2 GNAO1 GNB1 GOLGA4 GOLGB1 GOLIM4 GPM6B GRAMD1A GRINA GRK5 GSDMD GTF2I GUCY1A1 GUCY1B1 HAPLN3 HEG1 HEY1 HIC1 HIGD1B HIP1 HIPK2 HLA-A HOXB4 HOXC9 HTR1F ICAM1 ID1 IFIT2 IFIT3 IFNAR1 IL32 IL34 IL3RA IL6ST INAFM1 IQSEC1 ITGA1 ITPR1 ITPR2 ITPRIPL2 KCNE4 KCNJ8 KIRREL1 KITLG KLHDC8B KLHL23 KLHL5 KNOP1 KTN1 LAP3 LCP2 LGALS1 LGALS3 LIMS1 LINGO1 LOXL1 LOXL2 LPL LRRFIP2 LY96 LYPD1 LZTS1 MAP1LC3A MAP4K4 MARCKS MCAM MDM2 MEF2C MFGE8 MGAT4B MICALL2 MIS18BP1 MOCS1 MSC MVP MX2 MXD4 MYBBP1A MYH9 MYO1B MYO1C NAB1 NAP1L1 NCK2 NCKAP5 NCOA7 NDRG2 NECAP2 NEURL1B NFE2L3 NHERF2 NICOL1 NID1 NOTCH3 NR2F2 NRARP NRIP1 NRP1 NUB1 OAZ2 OLFML2A OLFML2B OPTN OSBPL8 P2RY14 P4HB PABPC5 PAPLN PARP1 PARP14 PCDH11X PCDH18 PDGFA PDGFRB PEAK1 PELI1 PGF PHACTR2 PHPT1 PIEZO2 PKIG PLA2G4C PLAAT4 PLCE1 PLEKHH3 PLPP3 PLPPR4 PLXDC1 PMEPA1 POPDC2 POSTN PPA1 PPP1CA PRSS23 PSMA4 PSMB8 PSMB9 PSMD7 PSME2 PTBP3 PTP4A2 PTP4A3 PTPRE PXDN RAB13 RAI14 RALBP1 RAPGEF2 RAPH1 RASD2 RASGEF1B RASGRP2 RASL12 RB1CC1 RBP1 RELB RELL1 REM1 RFTN1 RGL1 RGS16 RGS5 RHOC RNF152 RNF213 ROBO1 RRBP1 RUNX1T1 SCLT1 SEC31A SEMA5B SERPINB6 SERPINF1 SERPINH1 SH2D3C SH3PXD2A SH3RF1 SKAP2 SLC12A2 SLC12A7 SLC15A4 SLC43A3 SLC75A1 SLC8A1 SLCO3A1 SLFN5 SMAP2 SMARCB1 SMC6 SMG7 SMOC2 SNRK SNX6 SOX4 SPARC SPATS2L SPNS2 SPTBN1 ST8SIA1 ST8SIA4 STARD4 STAT1 STAT2 STK17A SUCNR1 SUPT4H1 SYNE2 SYNPO TAP1 TAPBP TBX2 TCF4 TDO2 TESC TFPI TGFB1 THY1 TIMP1 TLE4 TMEM132A TMEM204 TMEM273 TMEM74B TMOD3 TMSB10 TNFAIP3 TNFSF10 TNIP1 TNRC6B TNS1 TNS3 TPX2 TRIM16 TRIM22 TRIM47 TRPC6 TSPAN15 TYMP UACA UBD UGCG VAMP5 VAMP8 VCAM1 VCP VEZT VMP1 VSTM4 WARS1 WNT6 XAF1 YPEL2 YPEL3 YWHAH ZC3H8 ZEB1 ZEB2 ZFHX3 ZFP36L1 ZHX2 ZMAT3 ZNF292 ZNF532 ZNF618 ZNHIT1

Column: 41556_2022_866_MOESM4_ESM.xlsx-17-Unnamed_50
Caption: from nine patients with a neoplasm and nodal FL samples from ten patients (Fig. **1**)  Supplementary Tables 1–23
Genes (208): A2M ABCC9 ACHE ADA ADD1 ADISSP AGRN ANK2 ANKRD50 APLNR APOL1 APOL6 ARHGAP29 ARRDC4 ATP5IF1 BTN3A2 C1QTNF1 C1R C1S C2 CALR CCDC102B CCDC28B CCL19 CCL26 CCND2 CD200 CD36 CD74 CFH CFI CHN1 CLSTN3 COL18A1 COL1A1 COL1A2 COL3A1 COL4A1 COL4A2 COL5A2 COL6A1 COL6A2 CSAG1 CTSH CTSK CTSS CTSZ CXCL14 CXCL9 CYBA CYSLTR2 DCBLD2 DCLK1 DDR2 DSP DYNC1H1 ECEL1 EDNRA EMILIN1 ENC1 ENO1 ETS1 EVA1B F2R FAM162A FARP1 FAT1 FBLIM1 FKBP11 FKBP1A FN1 FXYD6 GBP1 GBP2 GBP4 GJC1 GMFG GRINA GUCY1A2 HAPLN3 HEG1 HLA-A HLA-F ICAM1 IFI16 IFIT2 IFIT3 IL32 IL34 IL3RA IL6ST IQSEC1 IRF1 IRF8 ITGA1 ITPR1 ITPR2 ITPRIPL2 KCNJ8 L1TD1 LAMA4 LAP3 LGALS3 LIMA1 LIMD2 LOXL1 LOXL2 LYPD1 MAP4K4 MARCKS MICALL2 MSC MVP MYBBP1A NECAP2 NEURL1B NHERF2 NOTCH3 NR2F2 NRIP1 NRP1 ODF2L OLFML2A OLFML2B OPTN OSMR P2RY14 P4HB PALLD PARP1 PARP14 PC PCDH11X PCDH18 PDGFA PGF PHACTR2 PIEZO2 PLAAT4 PLPP3 PLXDC1 POSTN PPA1 PSMB8 PSMB9 PSME2 PTK2 PTPRE PXDN PYCARD RAB13 RAI14 RAMP3 RBP5 RCN1 RELB REM1 RFTN1 RGL1 RGS16 RNF213 ROBO1 SERPING1 SERPINH1 SIX1 SLCO3A1 SLFN5 SMC6 SMOC2 SNX6 SOX4 SPARC SPTBN1 ST8SIA4 STAT1 SYNPO TAP1 TAPBP TDO2 TFPI TGFBI THY1 TIMP1 TIPE3 TMEM176A TMEM176B TMSB10 TNC TNFAIP3 TNFSF10 TNIP1 TNS3 TPX2 TRIM22 TYMP UACA UBD UBE2Z UGCG VAMP5 VCAM1 VCP WARS1 XAF1 YWHAH ZEB2 ZFP36L1 ZMAT3

Column: 41556_2022_866_MOESM4_ESM.xlsx-17-Unnamed_57
Caption: from nine patients with a neoplasm and nodal FL samples from ten patients (Fig. **1**)  Supplementary Tables 1–23
Genes (167): A2M ABCC9 ACTG1 ADAP2 ADGRA2 ANGPT2 ANKRD50 APOL6 ARHGAP1 ARHGAP29 ARHGAP42 ARHGDIB ARHGEF17 ARRDC4 ATP1A1 B2M B3GNT2 BCL2 BTN3A2 C1R C1S CAMK2N1 CAVIN3 CCDC102B CCDC3 CCL19 CCND2 CHN1 COL14A1 COL18A1 COL1A1 COL1A2 COL3A1 COL4A1 COL4A2 COL5A2 COL6A1 COL6A2 COX4I2 COXFA4L2 CREBRF CSF1 CST3 CYBA DDR2 DDX3Y DKK3 EGFL6 EPS8 ETS1 EVA1B FAT1 FBXO32 FN1 FOXS1 FRZB FXYD6 GBP1 GBP2 GBP4 GUCY1A1 GUCY1A2 GUCY1B1 HIP1 HLA-A HLA-C HLA-E HLA-F ID4 IER3 IFI16 IFI27L2 IL32 INHBA IRF1 ITGA1 ITGAV JAG1 KCNJ8 KITLG LAMA4 LAP3 LGALS3BP LHFPL6 LIMA1 LINGO1 LMNA LTBP1 LURAP1L MACF1 MARCKS MFGE8 MGP MYH9 MYLK MYO1E NET1 NEURL1B NFKBIA NOTCH3 NR1D2 NR2F2 NRP1 OAZ2 OLFML2A OLFML2B OR51E1 PARP14 PCOLCE PDGFA PDGFRB PEAK1 PGF PLAAT4 PLEKHH3 PLK2 PLXDC1 POSTN PRKAR2B PRSS23 PSMB8 PSMB9 PSME2 PTK2 RGS16 RGS5 RNF213 S100A4 SEMA5A SERPING1 SERPINH1 SLCO3A1 SLFN5 SMOC2 SNX6 SOX4 SPARC SPARCL1 SPTBN1 STAT1 SULF1 TAPBP TBX2 TCF4 TFPI TGFB1 TGFBI THY1 TIMP1 TIPE3 TMEM176A TMEM176B TMSB10 TNFAIP3 TNIP1 TNS3 TRIM38 TUBA1A TYMP UACA UGCG VAMP5 VCAM1 VMP1 WNT6 ZBTB20 ZFP36L1

Column: 41556_2022_866_MOESM4_ESM.xlsx-17-Unnamed_64
Caption: from nine patients with a neoplasm and nodal FL samples from ten patients (Fig. **1**)  Supplementary Tables 1–23
Genes (227): A2M ABCC9 ACTG1 ACTN1 ADAP2 ADCY3 ADGRA2 ADGRF5 ADISSP ADRA2A ANGPT2 ANKRD10 ANKRD50 APOL6 ARHGAP1 ARHGAP29 ARHGAP42 ARHGDIB ARHGEF17 ARID1B ARRDC4 ASAP1 ATP1A1 BAX BGN BPTF BTN3A2 C1QTNF1 C1R C1S CALD1 CCDC102B CCDC3 CCL19 CCL26 CCND2 CD74 CHD4 CHN1 COL12A1 COL14A1 COL18A1 COL1A1 COL1A2 COL3A1 COL4A1 COL4A2 COL5A2 COL6A1 COL6A2 COXFA4L2 CSPG4 CST3 CYBA DCLK1 DDX17 DKK3 DLC1 DSP EDNRA EGFL6 EHD2 ENPEP ENTPD1 EPAS1 EPS8 ETS1 EVA1B EZR FARP1 FAT1 FBLIM1 FBN1 FKBP11 FKBP1A FN1 FNDC3B FOSB FXYD6 GBP1 GBP2 GBP4 GCC2 GJC1 GTF2I GUCY1A2 HAPLN3 HIP1 HLA-A HLA-E HLA-F HSPA1A HSPA2 IFI16 IFI27L2 IFIT3 IGFBP4 IL32 IL6ST INHBA IQGAP1 IRF1 ITGA1 ITGA4 ITGAV ITGB1 ITGB5 ITPRIPL2 JAG1 JAK1 KCNJ8 KIAA0040 KIRREL1 KITLG KNOP1 LAMA4 LAMB2 LAMC1 LAP3 LASP1 LGALS3BP LIMA1 LIMS1 LINGO1 LRRC17 LTBP1 LY6E MACF1 MAP1A MAP1B MARCKS MEF2C MYBBP1A MYH9 MYLK MYO1E NCKAP5 NET1 NHERF2 NNMT NOTCH3 NR1D2 NR2F2 NRP1 OAZ2 ODF2L OLFML2A OLFML2B PALLD PARP14 PCDH18 PDGFA PDGFRB PEAK1 PGF PHLDB2 PLAAT4 PLEKHH3 PLK2 PLXDC1 PMEPA1 POPDC2 POSTN PRKAR2B PRSS23 PSMB8 PSMB9 PSME2 PTGIR PTK2 PTPN12 PTPRA PUM1 PXDN RABGAP1 RBP5 RGS16 RGS5 RNF213 S100A4 SEMA5A SERPING1 SERPINH1 SLCO3A1 SLFN5 SLIT3 SMC6 SMOC2 SNRK SPARC SPTBN1 STAT1 STEAP4 SULF1 SYNE2 TAPBP TBC1D2B TBX2 TCF4 TDO2 TFPI TGFB1 TGFBI THY1 TIMP1 TIMP2 TMEM176A TMEM176B TMOD3 TMSB10 TNC TNFAIP3 TNIP1 TNS3 TPM4 TPPP3 TYMP UACA UGCG VAMP5 VCAM1 VCAN VCL VMP1 XAF1 ZEB2 ZFP36L1

Column: 41556_2022_866_MOESM4_ESM.xlsx-17-Unnamed_71
Caption: from nine patients with a neoplasm and nodal FL samples from ten patients (Fig. **1**)  Supplementary Tables 1–23
Genes (516): ABCA1 ABL2 ABRACL ACHE ACKR1 ACTN1 ACTR3 ADAM12 ADAM9 ADAMDEC1 ADD3 ADGRE2 ADGRG2 ADK ADRA2A AFAP1 AGTRAP AKT1S1 ALDH2 ALPK2 ANKLE2 ANXA2 ANXA4 ANXA7 APEX1 APOBEC3C ARL4A ARL4C ARL6IP5 ARPC1B ARPC2 ARRDC4 ASAP1 ATF5 ATG7 ATOX1 ATP2B1 ATP5F1E AZIN2 BAALC BACE2 BASP1 BAX BBC3 BBLN BGN BHLHE40 BIRC3 BMP2K BMP7 BNC2 BTN2A2 C1QTNF6 C1S C1orf122 C2 C3 C3orf80 C5orf15 CALHM6 CALR CALU CAPG CAPN1 CAPZB CARHSP1 CAVIN3 CBX6 CCDC28B CCL5 CCND1 CD200 CD47 CD74 CD82 CD83 CD99 CDH11 CDKN2B CHD3 CHI3L1 CHMP1B CHN1 CHORDC1 CILP CISD1 CLMP CLPTM1 CLSTN3 CLTB CMTM6 CNN2 COL1A2 COL27A1 COL3A1 COL4A4 COL5A2 COL6A1 COL6A2 COL6A3 COLGALT1 COTL1 COX4I1 CPXM2 CRABP2 CRB2 CRIP1 CRIP2 CSF2RB CST3 CSTA CTHRC1 CTSB CTSK CTSS CTSZ CTTNBP2NL CXCL1 CXCL13 CXCL14 CXCL3 CXCL9 CYBA DAB2 DBI DCBLD2 DDT DDX3Y DHRS4L2 DIAPH1 DNAJC10 DNAJC7 DNASE2 DNM1 DNPH1 DPEP1 DPYSL3 DRAM1 DUSP1 DYNLT1 DZIP1 EEF1B2 EEF2 EGFL6 EGLN3 EHD1 ELK3 ELN EMILIN1 ENC1 ENO1 EPHB2 EPSTI1 ERICH1 ETHE1 ETV6 F2R FAM107B FAM114A1 FAM133B FAM174C FAM20A FAP FBN1 FBXW5 FDCSP FDPS FGD6 FILIP1L FKBP10 FKBP1A FLNA FMNL2 FN1 FNDC1 GALNT1 GAPDH GAS7 GDE1 GEM GJA1 GJA4 GLTP GNAI2 GNAL GOLGB1 GOLM1 GPX4 GRAMD1A GRINA GTF2I GTF3A GXYLT2 H4C3 HAPLN3 HAS1 HCFC1R1 HDLBP HEG1 HES1 HIGD2A HMCN1 HMGCS1 HNRNPU HS3ST3A1 HSD3B7 HSP90AA1 HSPE1 HSPH1 HTRA1 HTRA3 ID1 ID3 IER3 IFI27 IFI27L2 IFNGR2 IGSF21 IKBKE IL27RA IL32 IL3RA IL4I1 INTS6L IQGAP1 IRS2 ISLR ISOC2 ITGAV ITGBL1 ITIH5 JAK2 JCAD KDELR2 KDM6B KIAA0930 KIAA1217 KIF2A KIFAP3 KLF2 KLF4 KLF6 KRT7 KTN1 LAP3 LDLR LGI2 LIMS1 LMCD1 LMNA LMO4 LOXL1 LRIG1 LRRC15 LRRC61 LRRFIP1 LSAMP LTBP1 LTBP2 LTF LUM LXN LY96 MAFG MALT1 MAP1LC3A MAP2K2 MAP3K2 MAP4 MAP4K4 MARCKS MARCKSL1 MCC MFAP2 MFGE8 MICALL2 MINDY2 MLEC MLF1 MMP2 MMP23B MOXD1 MPG MPST MRPL51 MSANTD3 MSMO1 MSN MTSS1 MVD MVP MXRA5 MXRA8 MYBPC2 MYDGF NANS NCEH1 NECAP2 NEDD9 NEK6 NFE2L1 NFE2L3 NFKB2 NFKBIA NFKBIE NICOL1 NME1 NPC2 NR4A2 NRBF2 NRG1 NRIP1 NRP2 NUB1 OPTN OSBPL8 OTULIN P3H4 P4HB PABPC1 PACS1 PALLD PAPLN PAPSS1 PAPSS2 PARK7 PDIA3 PDIA6 PDLIM3 PDPN PEPD PFN1 PHLDA2 PHLDA3 PHPT1 PI16 PIM3 PITPNC1 PKM PLA2G2A PLAAT4 PLEC PLEKHG1 PLEKHO1 PLGRKT PLIN3 PLOD2 PLPBP POGLUT1 POLR2L POPDC2 POSTN PPA1 PPFIBP2 PPIB PPIC PPID PPIF PPP1R14B PPP1R15B PPP1R18 PPP2R3C PRELID1 PRRC2C PRRX2 PRSS23 PSAP PSMA7 PTGIS PTTG1IP PYCARD RAB11A RAB13 RAB31 RAB32 RACK1 RAI14 RALBP1 RALGDS RAMP1 RAP1B RARRES1 RARRES2 RASSF4 RBFOX2 RBM3 RCN3 REL RELB RGS3 RHOA RNF145 RNF19A RNF19B RNF207 ROBO1 ROR1 RRAD RUNX1 S100A10 S100A11 S100A13 S100A16 S100A4 SAR1A SAT1 SCARA3 SCARA5 SCD5 SEC31A SELENOM SEMA5A SERPINB9 SERPINE1 SERPINE2 SERPINF1 SERPINH1 SGPL1 SH3BGRL3 SIL1 SKIL SLC12A8 SLC25A3 SLC25A6 SLC2A6 SLC39A13 SLC39A8 SLC7A7 SLFN5 SMAP1 SNX10 SOS1 SOX4 SPHK1 SPIB SQLE SQOR SQSTM1 SRA1 SRGAP1 SRGN SSTR2 STARD10 STING1 STK17B STX4 STXBP6 SULF1 SULF2 SUMO3 SUPT4H1 SVIL TAGLN2 TAPBP TAX1BP3 TEN1 TES TGFBI TGOLN2 THY1 TIMM13 TIMMDC1 TIMP1 TLCD1 TLR4 TMED3 TMEM119 TMEM14C TMEM150C TMEM163 TMEM176B TMSB10 TMSB4X TNFAIP3 TNFAIP8 TNFSF10 TNIP1 TNIP2 TPM3 TPM4 TPST1 TRADD TRAF1 TRAF3 TRIM16 TSPAN11 TSPAN15 TSPO TUBA1C TUBB TUBB2A TUBB2B TUBB6 TULP4 TWIST1 TXNL1 TYMP UBD UBE2Z UNC5B UXT VCAM1 VCAN VDAC1 VDR VIM VKORC1 VWA1 WNT2 WTAP YWHAH YWHAZ ZFP36L1 ZMAT3 ZNF267 ZNF706

Column: 41556_2022_866_MOESM4_ESM.xlsx-17-Unnamed_78
Caption: from nine patients with a neoplasm and nodal FL samples from ten patients (Fig. **1**)  Supplementary Tables 1–23
Genes (200): ABI3BP ADAM12 ADAMDEC1 ADRA2A AFAP1 AGTRAP AKAP13 ALDH2 ALPK2 ANKLE2 ANXA1 ANXA2 APBB1IP APOBEC3C APOL1 ARHGAP22 ARL6IP5 ARPC1B ATG7 BASP1 BCL2A1 BHLHE40 BMP2K BRD9 BTN2A2 C1S C3 CALHM6 CALU CAPG CD200 CD82 CDC42EP4 CDON CGAS CHN1 CHST4 CLU COL27A1 COL4A4 COL6A1 CPXM2 CR1 CREB3L2 CRIP1 CRIP2 CSF2RA CSF2RB CSTA CTHRC1 CTSB CTSE CTSK CXCL13 CXCL9 CYBA DAB2 DCBLD2 DDX3Y DHCR24 DIAPH1 DSC2 DZIP1 EBP ELN ETHE1 FAM20A FAP FBN1 FDCSP FDFT1 FDPS FMNL2 FN1 GJA1 GJB3 GLIS2 GLTP GPX8 HAPLN3 HCFC1R1 HEG1 HMGCS1 HS3ST3A1 HSPG2 HSPH1 IFI27 IFNGR2 IL27RA IL4I1 IMP3 IRS2 ITIH5 KDELR2 KDM7A KIF25 LAP3 LGI2 LRRC15 LRRC61 LRRFIP1 LTF MALT1 MAP3K2 MATN2 MMAB MMD MMP2 MMP23B MOXD1 MSMO1 MSN MVD NECAP2 NECTIN2 NES NRBF2 NRG1 NRIP1 NUB1 OTULIN P3H1 PAPPA PDPN PGP PHLDA3 PISD PITPNC1 PKM PLEK PLEKHG1 PLGRKT PLPBP POGLUT1 PPP1R14B PRRC2C PRRX1 PRRX2 PRSS23 PRXL2A PTPN1 RAB32 RALBP1 RAMP1 RARRES1 RBFA RCN3 RNF19B ROBO1 RUNX1 S100A10 S100A11 S100A16 SAMD1 SARAF SCARA5 SEC31A SERPINF1 SERPINH1 SLC12A8 SLC2A6 SLC30A7 SLC7A7 SLFN5 SNX10 SOX8 SPHK1 SPIB SQLE SRA1 SRGN SRSF11 SSNA1 ST3GAL1 STING1 STK17B STXBP6 SULF1 TAPBP THY1 TIMM8B TIMP1 TLCD1 TMED10 TMEM119 TMEM163 TMSB10 TMSB4X TNFAIP2 TNFRSF14 TPST1 TSPAN15 TULP4 TYMP VCAM1 VDR WARS1 ZMAT3 ZNF706 ZNRF1

Column: 41556_2022_866_MOESM4_ESM.xlsx-19-Supplementary_Table_19_FL_T-zone_reticular_cell_signature_genes
Caption: from nine patients with a neoplasm and nodal FL samples from ten patients (Fig. **1**)  Supplementary Tables 1–23
Genes (11): CBLN1 CCN4 DLX5 EDNRA EGFL6 ENPEP HIGD1B HTR1F PCDH11X RASL12 TDO2

Column: 41556_2022_866_MOESM4_ESM.xlsx-21-Supplementary_Table_21_Malignant_B-cell_signature_genes
Caption: from nine patients with a neoplasm and nodal FL samples from ten patients (Fig. **1**)  Supplementary Tables 1–23
Genes (23): BASP1 BCL2 CD79B CUX1 HMGN1 IL4R IRAG2 MARCKSL1 MME RASGRP3 RFTN1 RGS1 RGS13 RNGTT SEL1L3 SERF2 SH3KBP1 SORL1 STAG3 STK17A SYNE2 TMEM123 UQCRH
